Paper: PMC13774322
Source: Rummagene, which extracts columns of genes from supplementary tables. Genes are given as human symbols even where the study used another organism, and not in the table's order.

Column: Table2.xlsx-Evidence_135-Primary_Class
Genes (5): C4A, C2, C6, C3, C5
